Paper: PMC5259699
Source: Rummagene, which extracts columns of genes from supplementary tables. Genes are given as human symbols even where the study used another organism, and not in the table's order.

Column: srep41191.nxml--HGNC_Gene_name
Caption: thirteen of them were also detected to be up-regulated in the super-SILAC MS analysis (**Table 1**)  Differentially expressed proteins of SWATH-MS referenced by super-SILAC MSANK1VTNKRT17CA2SERPINH1IFIT1MIFMZB1HLA-FARCN1MRPS22PPP1CARPS28
Genes (13): SERPINH1 VTN MRPS22 CA2 KRT17 PPP1CA HLA-F MZB1 IFIT1 ANK1 ARCN1 MIF RPS28
